Paper: PMC8881668
Source: Rummagene, which extracts columns of genes from supplementary tables. Genes are given as human symbols even where the study used another organism, and not in the table's order.

Column: mmc1.xlsx-Supplementary_Table_2-Table_S2_Differentially_expressed_genes_in_LL_SL_and_LL_P
Caption: Supplementary Table
Genes (66): ACMSD, ADH1A, AHSG, ALB, ANKRD1, APOA1, APOB, APOC3, CDH2, CDH6, CDKN3, CFH, CFHR2, COLEC11, CRP, CX3CR1, CXCL12, CYP2C8, CYP2E1, CYP8B1, DAAM2, DYNC2H1, ECM2, EHD3, FETUB, FMO2, FMO3, GUCY1A2, H2AC11, H2AC12, H2AC14, H2AC15, H2BC11, HAMP, HAO1, HP, HRG, HTR2B, INMT, LTBP2, MBL2, MMP3, NALCN, NEGR1, ORC1, PCLAF, PDE1B, PHLDB2, PLG, PTGIR, RANBP3L, RFC3, RTN1, SEPTIN4, SLC10A1, SLC22A7, SLC47A1, SLC6A1, STMN1, SUGCT, SUSD5, SYT12, TAT, VTN, ZNF154, ZNF671

Column: mmc1.xlsx-Supplementary_Table_3-Unnamed_4
Caption: Supplementary Table
Genes (233): AARS1, ABCE1, ACAT1, ACLY, ACO1, ACO2, ACTN1, ACTN4, AHCY, AIFM1, ALDH18A1, ALDOA, ANXA6, ASNS, ATIC, ATP1A1, ATP2A2, ATP5F1A, ATP5F1B, ATP6V1A, BCLAF1, CA2, CALR, CAND1, CANX, CAP1, CBR1, CCT2, CCT3, CCT4, CCT5, CCT6A, CCT7, CCT8, CHERP, CKB, CLTC, COPB1, COPB2, COPG1, COPG2, CSDE1, CSE1L, CUL1, DARS1, DDB1, DDX1, DDX17, DDX46, DHX15, DIS3, DNM2, EEF1G, EEF2, EFTUD2, EGFR, EIF3A, EIF3B, EIF3L, EIF4A1, EIF4A3, EIF4G2, ENO1, EPRS1, FARSB, FASN, FKBP4, G6PD, GANAB, GAPDH, GART, GDI1, GFPT1, GMPS, GOT2, GTF2I, H4C1, HADHA, HNRNPK, HNRNPU, HSD17B4, HSP90AA1, HSP90AB1, HSP90B1, HSPA4, HSPA4L, HSPA5, HSPA8, HSPA9, HSPD1, HSPH1, IDE, ILF3, IMPDH2, IPO5, KARS1, KCTD12, KHSRP, KIF5B, KPNA2, KPNB1, KRT1, KRT9, LDHA, LDHB, LMNA, LMNB1, LONP1, LTA4H, LUC7L2, MCM3, MCM4, MCM5, MCM6, MCM7, MDH2, MSH2, MSN, MTHFD1, MTHFD1L, NAA15, NONO, NPEPPS, NSF, NUCLEOLIN, NUP107, NUP93, OAT, P4HB, PA2G4, PABPC1, PAICS, PARP1, PCMT1, PCNA, PDCD6IP, PDIA3, PDIA4, PDIA6, PFN1, PGK1, PGM1, PHB1, PHB2, PHGDH, PHLDB2, PKM, PLS3, PNP, POLDIP3, PPIA, PPM1G, PRDX1, PRMT1, PRMT5, PSAT1, PSMC2, PSMC3, PSMD1, PSMD11, PSMD12, PSMD2, PSMD3, PTBP1, PYGL, RAN, RANGAP1, RARS1, RBM12, RBM39, RNPEP, RPL13, RPL15, RPL18, RPL28, RPL3, RPL4, RPL6, RPL7, RPL7A, RPN1, RPN2, RPS16, RPS3, RPS4X, RPS5, RPS6, RPS7, RPS8, RPSA, RRM1, RRM2, RUVBL1, RUVBL2, SERPINH1, SF3A1, SF3B1, SF3B3, SHMT2, SLC25A3, SLC3A2, SND1, SNRNP70, SNX2, SRSF1, SRSF2, STIP1, TARS1, TCP1, TFRC, THRAP3, TKT, TNPO1, TPI1, TRAP1, TRIM21, TRIM28, TUFM, UBA1, UQCRC2, USO1, VCL, VCP, VDAC1, VDAC2, XPO1, XPO7, XPOT, XRCC5, XRCC6, YBX1, YWHAE, YWHAZ
